Paper: PMC8471023
Gene lists read by software from the paper's tables and supplementary files (Rummagene). Names were converted to human gene symbols, whatever the organism studied; row order is not kept.

Column: insects-12-00795.nxml--Gene
Caption: COX3 gene of C. coreanus and C. songi used ATA as the start codon (**Table 5**)  Start and stop codons of the Microcoryphia mitochondrial genomes. Notes: Allopsonsu baii (A. b); Allopsonsus helanensis (A. he); Coreamachilis coreanus (C. c); Coreamachilis songi (C. s); Nesomachilis australica (N. a); Petrobius brevistylis (P. b); Petrobiellus bannaensis (P. ba); Pedetontinus luanchuanensis (P. l); Petrobiellus puerensis (P. p); Pedetontus silvestrii (P. si); Songmachilis xinxiangensis (S. x); Trigoniophthalmus alternatus (T. a)A. bATP6ATP8COX1COX2COX3Cyt bND1ND2ND3ND4ND4LND5ND6
Genes (12): MT-ND4, MT-CO1, MT-ND6, MT-ND3, MT-CO2, MT-ATP6, MT-ATP8, MT-CO3, MT-ND1, MT-ND4L, MT-ND2, MT-ND5
